Paper: PMC12170759
Gene lists read by software from the paper's tables and supplementary files (Rummagene). Names were converted to human gene symbols, whatever the organism studied; row order is not kept.

Column: 414_2025_3414_MOESM1_ESM.xlsx-Table_S3-Supplementary_Table_S3_Candidate_genes_associated_with_cardiac_diseases_n_278
Genes (266): ABCC8, ABCC9, ACAD9, ACADM, ACADS, ACADVL, ACTA2, ACTC1, ACTN2, ACVR2B, ACVRL1, ADAMTS10, AGL, AKAP9, ALG10, ALMS1, ALPK3, ANK2, ANKRD1, ASCL1, ATP5F1E, BAG3, BDNF, BMPR1B, BMPR2, BRAF, CACNA1C, CACNA1D, CACNA2D1, CACNB2, CALM1, CALM2, CALM3, CALR3, CAMK2G, CASQ2, CAV1, CAV3, CAVIN4, CBL, CCN2, CDH2, CFAP53, CFC1, CHRM2, CLCA2, CNBP, COA5, COL3A1, COL5A1, COL5A2, COL6A1, COL6A2, COX15, CPT1A, CPT2, CRELD1, CRYAB, CSRP3, CTF1, CTNNA3, DCHS1, DES, DLG1, DMD, DMPK, DNAJC19, DNM1L, DOLK, DPP6, DSC2, DSG2, DSP, DTNA, ECE1, EDN3, EFEMP2, ELN, EMD, ENG, ETFA, ETFB, ETFDH, EYA4, FBN1, FBN2, FGF12, FHL1, FHL2, FHOD3, FKRP, FKTN, FLNA, FLNC, FLT4, FXN, G6PC1, GAA, GATA4, GATA5, GATA6, GATAD1, GDNF, GJA1, GJA5, GJC1, GJD4, GK, GLA, GLB1, GLRA1, GNB2, GPD1L, GUSB, HADH, HADHA, HADHB, HCN2, HCN4, HEY2, HFE, HMGCL, HMGCS2, HRAS, HTR2C, ILK, JPH2, JUP, KCND2, KCND3, KCNE1, KCNE2, KCNE3, KCNE5, KCNH2, KCNJ2, KCNJ3, KCNJ5, KCNJ8, KCNK17, KCNQ1, KLF10, KRAS, LAMA4, LAMP2, LDB3, LMNA, LRP5, LRRC10, LZTR1, MAOA, MAP2K1, MAP2K2, MED12, MED23, MOG, MRPL3, MYBPC3, MYH11, MYH6, MYH7, MYL2, MYL3, MYL4, MYLK, MYLK2, MYO6, MYOM1, MYOZ2, MYPN, NEBL, NEXN, NKX2-5, NKX3-1, NODAL, NOS1AP, NOTCH1, NPPA, NR2F2, NRAS, OBSCN, PDLIM3, PDSS2, PHOX2B, PKD1L1, PKP2, PLEKHM2, PLN, PPA2, PPP1R13L, PRDM16, PRKAG2, PRKG1, PSEN1, PSEN2, PTPN11, RAB3GAP1, RAF1, RANGRF, RBM20, RET, RIT1, RRAD, RYR2, SCN10A, SCN1B, SCN2B, SCN3B, SCN4B, SCN5A, SCO2, SDHA, SEMA3A, SGCD, SGO1, SHOC2, SKI, SLC22A5, SLC25A10, SLC25A3, SLC25A4, SLC37A4, SLC4A3, SLC6A4, SLMAP, SMAD3, SMAD9, SNTA1, SOS1, SYNE1, SYNE2, TAB2, TBX1, TBX20, TBX3, TBX5, TCAP, TECRL, TFAP2B, TGFB2, TGFB3, TGFBR1, TGFBR2, TJP1, TMEM43, TMEM70, TMPO, TNNC1, TNNI3, TNNI3K, TNNT2, TP63, TPM1, TRDN, TRIM63, TRPM4, TRPM7, TSFM, TSPYL1, TTN, TTR, TXNRD2, VCL, XK, ZIC3, ZNF365

Column: 414_2025_3414_MOESM1_ESM.xlsx-Table_S4-Supplementary_Table_S4_Cardiac_related_genes_significantly_differentially_expressed_between_SUDs_and_controls
Genes (41): ACADM, ACVRL1, ADAMTS10, ALMS1, CACNA2D1, CASQ2, CAVIN4, CDH2, COL5A1, COL6A1, COL6A2, DCHS1, DSC2, DSP, ECE1, EFEMP2, ENG, ETFA, ETFDH, FLNA, FLT4, GJA5, GK, GPD1L, HADHB, KCNE3, LAMA4, LRP5, LZTR1, MED12, MRPL3, MYOZ2, NEXN, NOTCH1, PKD1L1, SCN4B, SDHA, SKI, SLC25A3, SLMAP, SNTA1

Column: 414_2025_3414_MOESM1_ESM.xlsx-Table_S5-Supplementary_Table_S5_Cardiac_related_genes_significantly_differentially_expressed_between_the_primary_normal_group_and_controls
Genes (7): CAVIN4, COL6A1, COL6A2, DCHS1, MYOZ2, NOTCH1, SLC25A3

Column: 414_2025_3414_MOESM1_ESM.xlsx-Table_S6-Supplementary_Table_S6_Cardiac_related_genes_significantly_differentially_expressed_between_the_primary_cardiomyopathy_group_and_controls
Genes (47): ACADM, ADAMTS10, ALMS1, CACNA2D1, CASQ2, CBL, CDH2, COL5A1, COL6A2, DCHS1, DSC2, DSG2, DSP, EFEMP2, ENG, ETFA, ETFDH, FLNA, FLT4, GJA5, GK, GPD1L, HADH, HADHA, HADHB, KCND3, KCNE3, KCNJ3, LAMA4, LRP5, MAOA, MRPL3, MYOM1, MYOZ2, NOTCH1, NPPA, PKD1L1, PTPN11, RAB3GAP1, SCN4B, SDHA, SKI, SLC25A3, SLMAP, SYNE1, SYNE2, TPM1
